Paper: PMC6789599
Source: Rummagene, which extracts columns of genes from supplementary tables. Genes are given as human symbols even where the study used another organism, and not in the table's order.

Column: pharmaceuticals-12-00116.nxml--CBP; pharmaceuticals-12-00116.nxml--NOR
Caption: regions likely to undergo electro-oxidation in a similar manner to that of HOMO orbitals (**Table 1**)  Mulliken partial charges of CBP, AMP and NOR, represented in percentages of negative and positive charge of each individual atom with hydrogens summedAtom NumberC1C2C3C4C5C6C7C8C9C10N11C12C13C14C15C16C17C18C19C20
Genes (12): TBL1XR1, C5, C4A, C9, PLAC8, C6, C2, BBS9, C3, C12orf57, C7, SUPT20H

Column: pharmaceuticals-12-00116.nxml--Unnamed_4
Genes (11): C6, SUPT20H, C2, C7, C5, BBS9, PLAC8, C4A, C12orf57, C3, C9
